Gene lists read by software from the paper's tables and supplementary files (Rummagene). Names were converted to human gene symbols, whatever the organism studied; row order is not kept.

Genes (8): POMC, SUSD4, LCMT1, KIT, UGT2B10, CAMP, FLG2, TRIP11
Column: 1471-2164-14-449-S4.xls-C-Unnamed_4
Caption: randomly selected and tested using two distinct primer sets per locus. 23 of the 2**4**  Additional file 4: Table S4A Gene ontology using BinGO package. Table S4B. General statistics of genes. Table S4C. The list of qPCR primers  Click here for file

Genes (250): OR9G4, NUTM2F, OR2S2, ZNF169, IFNW1, OR4C13, OR51V1, KIT, PFN3, PSD3, OR4K2, PRAME, OR8U1, OR1J4, PHKB, OR52B4, PGA3, OR9A4, OR10G9, OR4F16, OR52K2, CD163, PTCHD3, HNRNPA1, OR2T11, OR7A10, CCDC148, OR8S1, OR10AG1, LCT, OR2J1, OR4F21, CYP4A11, OR6C65, SPATA19, AMY1A, OR5B21, OR2B11, OR12D2, USP17L2, OR5V1, NBPF6, SLC7A3, NXF2, SLC23A3, MOGAT2, DEFB115, AMMECR1L, OR2T12, AMY2B, FLG2, ZSCAN5B, OR2M4, OR8I2, NBPF11, GSTO1, CYP4A22, OR5P2, OR4C16, OR10D3, ABCC4, REG3G, ACOT4, OR2B2, PLPP6, OR8H3, BFAR, DMRTC2, OR4X2, OR5AR1, ABI3BP, OR52W1, KPNA1, OR5M8, OR10C1, GLYAT, OR7E24, HIGD1A, ANKRD26, OR12D3, BAAT, TSPAN6, BDH1, OR2G6, ABCG2, OR52N4, OR2M3, NUDT11, POMC, OR7C2, OR51Q1, PDE4DIP, OR2H2, LRRC8D, OR4D5, KDM4D, OR5F1, OR2M2, OR6C4, OR11G2, GSTA1, FDXACB1, KIRREL2, UGT1A3, COL10A1, AHNAK, OR8J3, OR8K5, OR11H6, UROD, RALGDS, PHAX, OR10X1, OR1L1, OR2AG1, TBC1D1, BTN1A1, OBSCN, C10orf88, OR13J1, OR7G1, ZNF514, OR4S1, OR6Q1, OR6C1, NPY5R, OR6C75, OR2AE1, CDK20, OR13A1, RDH16, OR5AN1, IL1B, CASR, CYP4X1, OR10Z1, ITLN2, OR4L1, PM20D1, LCMT1, OR6M1, OR7G3, TCHHL1, OR4D11, URGCP, POM121L2, OR6B2, HYCC2, OR4F15, OR4K14, OR8B3, OR5T2, OR2W1, OR52D1, OR5K1, CIRSR, OR1J2, OR4D2, OR6C6, PRG3, OR4C15, OR5K3, OR6C76, MTERF1, CCDC92, RDM1, OR4A47, OR5AP2, ATRAID, OR8U3, FAM161B, IFIT2, OR4C46, CAMP, OR4P4, OR7A17, ZNF732, OR6C2, CDK17, CA5B, PRAMEF15, ZSCAN4, OR2B3, OR52A5, LRRC37A, H2AC21, MYADM, OR5M3, VN1R4, OR4K1, PGA4, OR52A1, OR5H1, LIPC, OR2G3, CES1, OR9G1, OR6C68, ZXDB, HTR1E, POM121C, SSU72, OR5J2, MBD3L2, INTS7, GOT2, HNRNPA2B1, OR2AJ1, KCTD1, OR5P3, NXF2B, RPS15A, OR56A4, F5, ABCA12, OR4B1, SAA4, OR14J1, OR1N1, OR10G3, UGT2B10, OR8K3, OR56B4, OR6C3, TNFRSF10B, AMY2A, OR8B8, OR4F3, OR4C12, OR2D3, OR7D4, OR4K5, ANXA2R, MGAT4C, OR1D2, DCAF8L1, OR10S1, CYP4F3, TFB2M, BTN3A3, OR2J3, RAG1, TRIP11, KRT6C, OR56A1, SUSD4, OR5T1, TXNDC16, OR1L8, OR1A1
Column: 1471-2164-14-449-S5.xls-A-GeneSymbol
Caption: 21,627 genes annotated in the current genome build (Sus scrofa build10.2, Ensembl release 67 [2**5**)  Additional file 5: Table S3ATotal genes overlapped by CNVRs with their exonic depth. Table S3B. Final list of genes overlapped by CNVRs. Table S3C. Orthologous genes overlapped by CNVRs. Table S3D. List of olfactory receptor genes overlapped by CNVRs  Click here for file

Genes (226): OR2AE1, OR4C15, KIT, OR5P3, OR4F15, AMMECR1L, OR4C16, OR4F21, OR6B2, OR14J1, OR11H6, OBSCN, PRAME, REG3G, NXF2B, OR7A17, OR2AJ1, OR4D2, SLC7A3, AMY1A, OR2J1, OR9G1, OR5T2, OR52A5, OR2AG1, NXF2, MBD3L2, MTERF1, OR51V1, KDM4D, OR10G9, OR8H3, OR9G4, PFN3, OR4S1, OR52K2, CDK20, OR4B1, OR10Z1, GLYAT, F5, LIPC, OR10X1, KPNA1, OR6C65, OR4C46, OR1J4, CA5B, ABCG2, OR5AN1, OR4C13, ABCC4, OR52N4, OR13A1, BFAR, OR2T12, OR2W1, OR6C3, OR5V1, H2AC21, HNRNPA2B1, OR12D3, OR4A47, OR2D3, SUSD4, CD163, OR6C1, HYCC2, OR52W1, OR8K5, LRRC37A, OR56A1, RPS15A, CYP4A11, ANXA2R, CYP4X1, IL1B, AMY2B, OR10S1, KCTD1, RDH16, OR6C6, USP17L2, POMC, SAA4, OR7C2, AHNAK, OR4C12, TNFRSF10B, OR52B4, ATRAID, CAMP, OR5M8, ACOT4, OR2B11, UGT1A3, OR11G2, OR8U3, BTN3A3, OR2B3, OR56A4, CYP4A22, SSU72, SLC23A3, OR4K2, OR6C76, NUTM2F, URGCP, OR5F1, MGAT4C, OR1D2, OR5AP2, OR4K14, MYADM, PHKB, OR4X2, OR6C4, OR2G6, OR1L1, OR5P2, OR52A1, DCAF8L1, OR4L1, OR2M4, OR4K5, OR6C75, INTS7, OR10AG1, OR13J1, OR5T1, OR8B8, C10orf88, FLG2, OR5H1, RALGDS, ZSCAN4, OR5AR1, ZXDB, NUDT11, OR4F3, TCHHL1, OR7D4, OR4F16, OR7G1, FAM161B, OR51Q1, OR2J3, OR6Q1, CYP4F3, CDK17, OR6C68, COL10A1, IFNW1, OR1N1, OR12D2, OR9A4, RDM1, PGA4, OR8B3, OR10G3, OR4K1, OR8I2, NBPF6, PDE4DIP, OR2S2, OR5B21, DMRTC2, CASR, TRIP11, KRT6C, MOGAT2, OR4P4, NBPF11, OR7A10, OR2B2, OR8S1, OR8J3, OR1L8, TSPAN6, CIRSR, LRRC8D, GSTA1, OR6M1, OR52D1, CES1, OR1J2, OR1A1, OR2T11, OR8K3, PRAMEF15, OR56B4, PRG3, BAAT, LCT, TXNDC16, PTCHD3, BTN1A1, OR10C1, PM20D1, ANKRD26, POM121C, RAG1, PGA3, OR2H2, OR2G3, OR6C2, OR5K3, OR4D11, ZNF732, ITLN2, OR10D3, POM121L2, KIRREL2, UGT2B10, OR2M3, AMY2A, OR8U1, OR2M2, OR4D5, OR7E24, OR5K1, OR5J2, ZSCAN5B, OR5M3, LCMT1, UROD
Column: 1471-2164-14-449-S5.xls-B-GeneSymbol

Genes (23): MTERF1, KIT, FAM161B, ATRAID, OR5AR1, SLC23A3, OR52K2, KIRREL2, RAG1, UROD, OR10Z1, AHNAK, ZSCAN4, OR2M4, COL10A1, OR2S2, OR12D3, OR6C76, OR4K5, FLG2, OR10G3, KPNA1, OR51V1
Column: 1471-2164-14-449-S5.xls-C-EnsGeneID

Genes (122): OR5M3, OR7E24, OR2J3, OR4B1, OR4K2, OR8K3, OR4D5, OR52N4, OR5P2, OR52B4, OR4S1, OR4D11, OR8I2, OR6Q1, OR51V1, OR2T11, OR7A17, OR4C46, OR8U3, OR2AG1, OR52K2, OR2B11, OR4F15, OR2H2, OR8H3, OR8U1, OR10G9, OR2S2, OR7A10, OR5K3, OR5B21, OR6C4, OR2M4, OR6C65, OR1J2, OR4L1, OR5H1, OR11H6, OR7G1, OR14J1, OR2D3, OR4F21, OR4P4, OR5V1, OR4K1, OR2M3, OR6C76, OR6C75, OR10C1, OR1L1, OR51Q1, OR6C2, OR6B2, OR4F3, OR4C12, OR4D2, OR1D2, OR52A1, OR6C68, OR5T1, OR5M8, OR9G1, OR10Z1, OR8B3, OR52A5, OR4A47, OR4C13, OR4F16, OR5T2, OR6C1, OR10X1, OR2W1, OR10G3, OR6C6, OR1A1, OR6C3, OR8J3, OR13A1, OR56A4, OR2G3, OR13J1, OR56A1, OR8S1, OR52W1, OR4X2, OR5AR1, OR4C16, OR9G4, OR2B2, OR5P3, OR12D3, OR12D2, OR2B3, OR5K1, OR8K5, OR56B4, OR2J1, OR2G6, OR1L8, OR6M1, OR5J2, OR2AJ1, OR9A4, OR52D1, OR2AE1, OR8B8, OR10AG1, OR5AP2, OR11G2, OR7C2, OR2M2, OR10D3, OR7D4, OR1J4, OR4C15, OR5AN1, OR5F1, OR2T12, OR4K5, OR1N1, OR4K14, OR10S1
Column: 1471-2164-14-449-S5.xls-D-GeneSymbol

Paper: PMC3716681
